Source: Rummagene, which extracts columns of genes from supplementary tables. Genes are given as human symbols even where the study used another organism, and not in the table's order.

Genes (14): WDR44, BRIX1, MARCHF8, PARD3B, UPP2, SACK1A, CHSY1, BEST4, SMIM5, RSKR, RUNX1, DIP2C, TRIM15, GNB5
Column: mmc1.pdf-35-Ref_Gene; mmc6.pdf-61-Ref_Gene

Paper: PMC11384945
